Paper: PMC12129139
Source: Rummagene, which extracts columns of genes from supplementary tables. Genes are given as human symbols even where the study used another organism, and not in the table's order.

Column: NIHMS2083343-supplement-1.docx-0-Symbol
Genes (173): AADAC, AANAT, ACSL1, ACSL3, ACSL4, ACSM1, ACSM2B, ACSM3, ACTB, ADH1A, ADH1B, ADH1C, ADH4, ADH5, ADH6, ADH7, AGXT, ALDH1A1, ALDH1A2, ALDH1A3, ALDH1B1, ALDH2, ALDH3A1, ALDH3A2, ALDH3B1, ALDH3B2, ALDH4A1, ALDH5A1, ALDH6A1, ALDH7A1, ALDH8A1, ALDH9A1, AS3MT, ASMT, B2M, BAAT, CEL, CES1, CES2, CES3, CES5A, CHST7, COMT, CYP11A1, CYP11B1, CYP11B2, CYP17A1, CYP19A1, CYP1A1, CYP1A2, CYP1B1, CYP21A2, CYP24A1, CYP26A1, CYP26B1, CYP26C1, CYP27A1, CYP27B1, CYP2A13, CYP2B6, CYP2C18, CYP2C19, CYP2C8, CYP2C9, CYP2D6, CYP2E1, CYP2F1, CYP2R1, CYP2S1, CYP2W1, CYP3A4, CYP3A43, CYP3A5, CYP3A7, CYP4A11, CYP4A22, CYP4B1, CYP4F11, CYP4F12, CYP4F2, CYP4F3, CYP4F8, CYP7A1, CYP7B1, CYP8B1, DDOST, DHRS2, DPYD, EPHX1, EPHX2, ESD, FMO1, FMO2, FMO3, FMO4, FMO5, GALNT1, GALNT4, GAMT, GAPDH, GCNT1, GLYAT, GNMT, GSTA1, GSTA3, GSTA4, GSTA5, GSTK1, GSTM2, GSTM3, GSTM4, GSTM5, GSTO1, GSTO2, GSTP1, GSTT1, GZMA, GZMB, HNMT, HPRT1, HSD17B10, INMT, KYAT1, MAOA, MAOB, MGAT1, MGAT2, MGST1, MGST2, MGST3, NAA20, NAT1, NAT2, NNMT, NQO1, NQO2, PNMT, POMGNT1, PPIA, PTGES, PTGS1, PTGS2, RPLP0, SAT1, SULT1A1, SULT1A2, SULT1B1, SULT1C2, SULT1C3, SULT1C4, SULT1E1, SULT2A1, SULT2B1, SULT4A1, SULT6B1, TPMT, TST, UCHL1, UCHL3, UGCG, UGT1A1, UGT1A4, UGT1A9, UGT2A1, UGT2A3, UGT2B10, UGT2B17, UGT2B28, UGT2B4, UGT2B7, UGT3A1, UGT8, XDH

Column: NIHMS2083343-supplement-1.docx-3-AADAC
Genes (66): ADH1A, ADH1B, ADH1C, ADH4, ADH5, ADH6, ALDH1A1, ALDH1A2, ALDH1A3, ALDH1B1, ALDH2, ALDH3A2, ALDH3B1, ALDH4A1, ALDH5A1, ALDH6A1, ALDH7A1, ALDH8A1, ALDH9A1, CEL, CYP11A1, CYP1A1, CYP1A2, CYP1B1, CYP21A2, CYP26A1, CYP27A1, CYP2A13, CYP2B6, CYP2C18, CYP2C19, CYP2C8, CYP2C9, CYP2D6, CYP2E1, CYP2R1, CYP3A4, CYP3A43, CYP3A5, CYP3A7, CYP4A11, CYP4A22, CYP4F11, CYP4F12, CYP4F2, CYP4F3, CYP7A1, CYP7B1, CYP8B1, DHRS2, DPYD, ESD, FMO2, FMO3, FMO4, FMO5, GZMA, GZMB, HSD17B10, MAOA, MAOB, PTGS1, PTGS2, UCHL1, UCHL3, XDH

Column: NIHMS2083343-supplement-1.docx-5-ACSL1
Genes (72): ACSL3, ACSL4, ACSM1, ACSM2B, ACSM3, AGXT, AS3MT, BAAT, CES1, CES2, CES3, CES5A, CHST7, COMT, DDOST, EPHX1, EPHX2, GALNT1, GALNT4, GAMT, GCNT1, GLYAT, GNMT, GSTA1, GSTA3, GSTA4, GSTK1, GSTM2, GSTM3, GSTM4, GSTM5, GSTO1, GSTO2, GSTP1, GSTT1, HNMT, INMT, KYAT1, MGAT1, MGAT2, MGST1, MGST2, MGST3, NAA20, NAT1, NAT2, NNMT, NQO1, NQO2, POMGNT1, SAT1, SULT1A1, SULT1A2, SULT1B1, SULT1C2, SULT1C4, SULT1E1, SULT2A1, TPMT, TST, UGCG, UGT1A1, UGT1A4, UGT1A9, UGT2A3, UGT2B10, UGT2B17, UGT2B28, UGT2B4, UGT2B7, UGT3A1, XDH
